Paper: PMC7996629
Source: Rummagene, which extracts columns of genes from supplementary tables. Genes are given as human symbols even where the study used another organism, and not in the table's order.

Column: v1.xml-Table_4-Gene_Name
Genes (32): ADCYAP1, ADRA2A, AKR1D1, ALDH1A2, AMIGO2, CACNG3, CACNG4, CBLN2, CCK, CLMN, CPE, DACH1, FLRT2, FOSL2, GRIA4, GRIN3A, HPCAL1, IGF1, KCNT2, MAPK1, NR0B1, PLXNC1, POMC, PVALB, ROBO2, SCN4B, SEMA3A, SEMA3E, SLC6A7, TAC1, VIP, ZEB2
